Paper: PMC9283228
Source: Rummagene, which extracts columns of genes from supplementary tables. Genes are given as human symbols even where the study used another organism, and not in the table's order.

Column: JMV-94-4565-s002.xls-Sheet1-Primary_Sequence_Name
Caption: genes across all arrays conducted (>1.5 fold change in each array, p‐value < 0.01) (**Table**)  Supporting information  Click here for additional data file
Genes (1047): AADAT AASS ABCD3 ABCE1 ABHD14A ABLIM2 ABRAXAS2 ACACA ACADSB ACER3 ACSBG2 ACSS2 ACTG2 ACTR2 ADAMTS15 ADAMTSL1 ADGRG2 ADI1 ADO ADORA2B AEN AFF1 AFF4 AGK AGPAT5 AGPS AGR2 AHI1 AHSG AIF1L AIFM2 AKAP7 AKR1B10 AKR1C3 ALG14 ALG9 ALKBH1 ALS2 AMER1 AMPD3 ANAPC5 ANG ANKEF1 ANKH ANKRD12 ANKRD16 ANKRD18A ANKRD18B ANKRD50 ANLN AP1S2 AP1S3 AP5M1 APC2 APLN APOL6 AQR AREG ARG2 ARHGAP11A ARHGEF10 ARHGEF26 ARMC8 ARRDC4 ASAP1 ASB4 ASNS ASPM ATAD2 ATF7 ATF7IP2 ATP1B1 ATP8B2 AUNIP AURKA AVL9 B3GALNT1 B3GALT4 B3GLCT BAG2 BAIAP2L2 BAX BBS5 BCHE BCL2L13 BDKRB1 BEAN1 BEND3 BICD1 BIN3 BIRC3 BIRC5 BLOC1S6 BMF BORA BPGM BPTF BRCA1 BRI3BP BTG1 BUB1 BUB3 C12orf60 C1QBP C1QTNF1 C1R C1S C1orf53 C20orf96 C2orf42 C3 C3orf38 C5orf22 C5orf24 C8orf33 CA5B CABLES1 CADM3 CAMTA2 CANX CARD14 CARMIL1 CASD1 CAV3 CAVIN2 CBX7 CBX8 CC2D2A CCDC71 CCDC80 CCDC88A CCK CCL2 CCL27 CCNA2 CCNB1 CCNB2 CCNYL1 CCR10 CCT6B CD47 CD80 CDC25A CDC25B CDC42SE2 CDC45 CDCA2 CDCA3 CDCA5 CDCA7 CDCA7L CDCA8 CDKN1A CDKN1C CDKN2C CDKN3 CDR2 CDT1 CEACAM6 CELF2 CENPE CENPH CENPL CENPM CENPN CENPO CENPP CENPW CEP120 CEP55 CERS3 CERS6 CFAP70 CFD CGNL1 CHAC2 CHML CHMP7 CHST6 CHURC1 CIT CKMT2 CKS1B CLCN2 CLDN11 CLEC2B CLK1 CLMB CLMN CLMP CLN6 CLOCK CLP1 CMTR1 CNDP2 CNTNAP3 COL13A1 COL8A1 CORT COTL1 COX11 COXFA4L3 CPT1A CPT1B CRCP CREB5 CREBRF CRLF3 CRYAB CRYBG3 CRYZL1 CSDC2 CSF2 CSMD3 CST6 CSTF2T CTDSPL2 CTNNAL1 CTSF CUL3 CUL5 CWF19L1 CXCL1 CXCL11 CYCS CYP20A1 CYP2R1 CYRIB DBF4 DCAF16 DCAF17 DCN DDAH1 DDIAS DDIT3 DDX11 DDX21 DDX46 DENND1B DEPDC1B DEPP1 DERL3 DESI1 DHODH DHRS13 DHX33 DHX9 DIAPH2 DIAPH3 DIPK2A DIS3L DLAT DNAAF4 DNAH11 DNAH14 DNAJC27 DONSON DTD2 DTL DTNA DTX3 DUS4L DUSP10 DUSP19 DYNC1LI1 DZIP1 DZIP3 E2F1 E2F5 E2F8 EAF2 EBNA1BP2 ECM2 EDEM3 EDN1 EDNRB EFEMP1 EFNA1 EGLN3 EIF1AD EIF2A EIF2S1 EIF3L EIF3M EIF4E EIF4E2 EIF5 ELF3 ELL2 ELP3 EMILIN2 EML5 ENAH ENO2 ENOX2 ENSA EPHA4 ERCC6L2 EREG ERFE ERG ERI1 ERI2 ERLIN1 ERRFI1 ESD ESYT1 EXO1 EXTL2 FADD FADS2 FAM135A FAM199X FAM20C FAM216A FAM241A FANCD2 FANCI FARP2 FARSB FASTKD3 FAXDC2 FBXL8 FBXO10 FBXO25 FBXO32 FBXO5 FEM1C FEN1 FGFBP1 FLNB FN1 FOXRED2 FTH1 FTHL17 FTL FUS FYB1 FYRD1 G6PC3 GABPB2 GAL GAN GAPVD1 GART GATA3 GCNT3 GDF15 GEMIN5 GGCX GGT1 GGT7 GIN1 GLIPR1 GLMN GMEB2 GNPNAT1 GOLGA3 GOLM1 GON7 GPATCH4 GPD1L GPNMB GPR68 GPRIN2 GRB2 GRB7 GSDMB GSR GUF1 H1-1 H1-5 H2BC11 H3C7 H4C2 H4C4 HACD3 HAS2 HASPIN HAUS4 HAUS6 HAUS7 HDDC2 HES5 HGH1 HIP1 HIRA HJURP HLA-B HMGB2 HMGN2 HNRNPAB HNRNPD HOMER1 HOXA3 HOXC8 HPCAL1 HS6ST2 HSD17B2 HSPA4L HYCC1 ICA1 ICAM1 ID2 IDNK IFI44L IFIH1 IFT74 IFT88 IGF1 IGF2 IGFBP3 IGHMBP2 IKBIP IL13RA1 IL15 IL15RA IL18 IL1R2 IL1RN IL32 IL33 IL36G IL36RN IL7R IMP4 INAVA INCENP INHBA INKA1 INSL3 INTS7 IQSEC2 IRAK1BP1 IREB2 IRF6 ISL1 ITFG2 ITGB8 ITPKA IVL KCTD6 KDM2B KIF11 KIF13A KIF15 KIF18A KIF20A KIF23 KIF2C KIFC1 KIRREL1 KITLG KLF14 KLHDC8B KLHDC9 KLHL24 KLHL27 KLHL42 KLK7 KNTC1 KRABD4 KRR1 KRT18 KRT24 KRT71 KRT73 KRTAP19-1 KRTAP4-11 KRTDAP KTI12 KYAT3 KYNU L3HYPDH L3MBTL2 LAMA3 LARP4 LBH LBR LEF1 LEMD1 LETM1 LETM2 LIMS3 LINS1 LNX2 LOC389831 LONP2 LONRF1 LOX LRATD2 LRIG3 LRP8 LRR1 LRRCC1 LRRK1 LTB LTK LY6D LYAR LYLDT1 LYRM2 LYRM7 LZTS1 MAD2L1 MAF MAFB MAK16 MAL MALL MAOB MAP7D3 MARK2 MCCC2 MCM10 MCM4 MCM6 MCM8 MCPH1 MECOM MED26 MEGF6 MEGF9 MEST METTL16 METTL2A MEX3B MGAT4B MGAT5B MIA2 MIDN MIS18A MITF MLANA MLPH MMAB MME MMP9 MND1 MNMIP1 MNT MOB3B MREG MRGPRX3 MROH6 MRPS11 MRPS35 MST1 MTAP MTBP MTCL1 MTERF1 MTFR2 MTHFD1L MTMR6 MTRES1 MTRR MTSS1 MUC20 MYBL2 MYC MYNN NAA15 NANOS3 NAT1 NBN NCAPH NCF2 NCOA7 NDC1 NDC80 NDRG4 NDUFC1 NEK2 NETO2 NFASC NFIB NHS NHSL1 NKX6-2 NMU NNMT NOC2L NOCT NOD2 NOM1 NOP14 NOP16 NOP56 NOTCH3 NPM1 NQO1 NRG1 NRP1 NRP2 NSD2 NSUN3 NUCKS1 NUCLEOLIN NUDT15 NUDT16 NUDT3 NUDT4 NUF2 NUP43 NUSAP1 OAS1 OAS2 ODC1 OIP5 OLFML3 OR7E24 OR7G3 ORC2 OSGEPL1 OSTM1 OTUD4 OTULIN OXCT2 P4HA2 PA2G4 PABIR2 PABPC1L PALM2AKAP2 PANK3 PARPBP PATJ PAXBP1 PBK PCBD2 PCCB PCMTD1 PCNA PCNT PDCL3 PDIA4 PDSS1 PDZK1IP1 PEX12 PFAS PFKFB4 PGAM5 PGBD4 PGLYRP4 PGPEP1 PHACTR2 PHACTR4 PHAX PHLDA1 PHLDA2 PHYHD1 PID1 PIERCE2 PIF1 PIGQ PIGW PIK3CD PIK3IP1 PIM1 PIMREG PINX1 PISD PKMYT1 PKP2 PLA2G4A PLA2G4C PLAC1 PLAC8 PLAT PLK1 PLS1 PLXND1 PM20D2 PMEL PMS2 PNPLA4 PNPT1 PNRC1 POC1A POLA2 POLR1B POLR1E POLR1G POMT1 POP1 POPDC1 PPFIA1 PPP1R15B PPP6R1 PPT1 PRB2 PRC1 PRDM11 PRDX3 PRIM1 PRIMPOL PRKDC PRM2 PRMT5 PRMT6 PRNP PRPS1 PRR15 PRR15L PRRG4 PSAT1 PSMC3IP PSMD5 PSME3 PSTK PTBP1 PTDSS1 PTER PTGER4 PTGES3 PTGFRN PTGS2 PTMA PTP4A1 PTPN11 PTPN14 PTPN2 PTPRG PTPRM PTPRZ1 PUS7 PVALB PYM1 QNG1 QSER1 RAB33A RAB5A RABGAP1L RABIF RACGAP1 RAD51B RAD52 RAD54B RAD54L RANBP9 RBM47 RBM4B RBMY1E RCBTB2 RCCD1 RCHY1 RDM1 REPS2 RFC2 RFC3 RHBDD1 RIF1 RIMS2 RIT1 RMC1 RMDN2 RNASE4 RNASE7 RNF152 RNF2 RNPS1 RORA RPL23 RPL6 RPL7L1 RPS6KA3 RRAD RRM2 RRP15 RRP7A RRS1 RSAD2 RUMY4 RUNDC1 RUNX1 RWDD4 S100A12 S100A4 S100A8 SAA2 SACS SAMD14 SAMD3 SAMD8 SBNO1 SCLT1 SCLY SCML1 SCO1 SCOC SDE2 SEH1L SEMA3C SERBP1 SERINC5 SERP2 SERPINA3 SERPINB4 SERPINE1 SETD9 SF3B1 SFPQ SFXN4 SGO1 SGO2 SH2B3 SH2D5 SH3RF2 SHCBP1 SIGLEC15 SIKE1 SKA2 SKA3 SKP2 SLC16A9 SLC20A1 SLC25A10 SLC25A16 SLC25A33 SLC25A37 SLC2A9 SLC30A5 SLC30A7 SLC35B4 SLC35D1 SLC35F6 SLC35G2 SLC5A1 SLC6A14 SLC6A15 SLC7A11 SLC7A5 SLC8A1 SLCO2A1 SLF1 SLF2 SLFN11 SLIT2 SLPI SMARCA2 SMARCE1 SNPH SNX19 SOD2 SOX7 SPAG5 SPAG9 SPATA33 SPC25 SPESP1 SPINK1 SPRED1 SPRING1 SPRR2G SPRYD4 SPRYD7 SQSTM1 SRGAP2C SRI SRR SRRM1 SRSF6 SRSF7 SSH1 SSR1 SSU72 STAG3 STAR STC2 STK3 STK32C STMN3 STRADB STX3 SUGCT SULF1 SUSD1 SYAP1 SYBU SYNPO SZRD1 TAF5L TANGO6 TANK TAS2R39 TASOR2 TATDN1 TBC1D5 TBC1D8 TCEA3 TCOF1 TEDC1 TERF1 TFAP2C TFPI TFPI2 TGFBI TGM2 THAP10 THBS2 THEMIS2 TICRR TIGAR TIPIN TLR2 TMEM121B TMEM132B TMEM17 TMEM184C TMEM245 TMEM270 TMEM41A TMEM45B TMEM52 TMEM74B TMPO TMPRSS13 TMTC3 TMX3 TNF TNFAIP2 TNFAIP3 TNFRSF10C TNFSF10 TNIP1 TNK1 TNNC2 TNNT2 TNPO1 TOP2A TOP6BL TPD52L1 TPMT TPX2 TRAM1L1 TRAPPC6B TRERF1 TRIM28 TRIM7 TRMT10B TRMT6 TROAP TTC12 TTC13 TTC19 TTF2 TTL TTYH1 TUBGCP3 TXNIP TXNL4B TYMS TYR TYRP1 UBAP2L UBD UBE2C UBE2D4 UBE2J2 UBE3C UBFD1 UBQLN1 UBXN8 UHRF1 ULK1 URB2 UROC1 UROS USP10 USP22 USP33 UTP14A UVSSA VAV3 VBP1 VCP VGLL1 VILL VNN1 VPS26C VTCN1 VWA8 WASL WDR4 WDR82 WDR89 WFDC2 WFDC5 WHRN WLS WWTR1 XPO4 XPOT XPR1 XRCC5 YAP1 YIPF6 YPEL2 YPEL3 YPEL4 YTHDC2 ZBED3 ZBTB2 ZBTB24 ZC3H11A ZC3H14 ZC3H4 ZCCHC4 ZCRB1 ZFP37 ZFP69B ZFX ZFY ZKSCAN7 ZMYM5 ZNF138 ZNF140 ZNF143 ZNF17 ZNF180 ZNF189 ZNF23 ZNF236 ZNF239 ZNF24 ZNF26 ZNF273 ZNF280C ZNF30 ZNF532 ZNF543 ZNF561 ZNF619 ZNF649 ZNF652 ZNF658 ZNF696 ZNF783 ZNF79 ZNF839 ZNF91 ZNHIT6 ZRANB3 ZSCAN18 ZSCAN25 ZSCAN5A ZWINT

Column: JMV-94-4565.nxml--A_Less_than_25_genes_were_found_to_be_consistently_changed_1_5_fold_in_each_array
Caption: Table. The top 25 up and downregulated genes for 6bE5 are documented in Table **2A,B**  Microarray analysis reveals gene expression changes induced by 6bE5Primary sequence nameC1orf135C9orf94CDKN2CXPOTNRG1LETM2KRR1BM850706C12orf24RRM2EIF2S1KIAA0114WIBGPRR15LBRFAM54APTPN2TOP2AANLNDNAH11MED26THC2272132SPC25LRP8CCBL2
Genes (14): ADH1A AHNAK APP CCNL1 CD47 CYP3A7 GPR135 MED26 NR3C1 PCDH9 PITPNC1 PTGS2 SPRED1 UBE2E1

Column: JMV-94-4565.nxml--A_Top_25_genes_by_fold_change_downregulated_by_6bE5_in_keratinocytes_Around_600_genes_were_downregulated_1_5_fold_in_each_array
Genes (22): ADAMTSL1 ANLN AUNIP CDKN2C DNAH11 EIF2S1 FAM216A KRR1 KYAT3 LBR LETM2 LRP8 MED26 MTFR2 NRG1 PRR15 PTPN2 PYM1 RRM2 SPC25 TOP2A XPOT

Column: JMV-94-4565-s004.xls-Sheet1-Primary_Sequence_Name
Caption: Supporting information  Click here for additional data file
Genes (635): ABCA12 ABRAXAS2 ACAP2 ACER3 ACOT7 ACTN4 ADGRD2 ADH1A AFG2A AGAP4 AGO4 AGPS AHI1 AHR ALG9 AMY1C ANKIB1 ANKMY2 ANKRD10 ANKRD17 ANKRD18B ANKRD22 ANKRD50 AP1AR AP5M1 APP ARB2A ARFGEF2 ARHGAP29 ARHGAP32 ARHGEF10 ASAP1 ATAD2 ATF6 ATG4B ATOSA ATP11B ATRX ATXN3 ATXN7L1 AURKB AVL9 AZI2 B3GLCT BACH2 BAIAP2 BAMBI BAZ2B BBS5 BBS9 BBX BCLAF3 BDP1 BLOC1S6 BLTP1 BMPR1A BMS1 BNIP3L BOD1L1 BRD7 BTBD16 BTBD7 C3orf38 C5orf22 C9orf72 C9orf85 CA8 CASD1 CASK CAV2 CBX4 CCDC112 CCDC18 CCDC191 CCDC88A CCDC88C CCNL1 CCPG1 CCT6B CD2AP CD47 CD55 CD7 CDC37L1 CDC42SE2 CDK17 CDKL3 CDKN1C CDR2 CEBPZ CELSR2 CENPE CENPQ CEP120 CEP70 CEP83 CEP85L CERS3 CFAP70 CHD1 CHD9 CHMP5 CHURC1 CLCA2 CLEC2D CLK1 CLK4 CLMP CNP CNTN3 COQ10B CORO1A COX11 COX6B2 CPSF6 CRCP CREBRF CRLF3 CRYM CRYZL1 CSF2 CSGALNACT2 CSPP1 CSTF2T CTBS CTTNBP2NL CUL2 CUL3 CWF19L2 CYB5R1 DBP DCLRE1C DCN DCUN1D2 DCUN1D4 DDAH1 DDIT3 DENND1B DENND2C DIAPH2 DIPK1A DMRTA1 DMXL1 DNAAF4 DNAH14 DNAJB4 DNAJC2 DNAJC27 DNM3 DNTTIP2 DST DUS4L DUSP8 DYNC2LI1 DZIP3 E2F1 E2F5 ECM2 EEA1 EFEMP1 EHBP1 EIF2S1 EIF2S2 ELF3 ELP3 ENAH ENTPD4 EP400 EPHA4 ERBIN ERCC8 EREG ERFE ERGIC2 ERI2 ERLIN1 ERRFI1 ESCO1 ETAA1 ETNK1 ETV1 EXOC5 FAM135A FAM76B FAM91A1 FANCC FBXL14 FBXO11 FBXO3 FGF2 FGF7 FILIP1L FLT4 FN1 FRMD6 FYRD1 FZD6 GABPB2 GALNT5 GBP1 GCC2 GCNA GGT7 GMPPA GMPPB GOLGA4 GOLGA8A GOLGB1 GOLM2 GORAB GPR12 GPR135 GTSE1 H1-5 H3C2 H4C5 H6PD HACE1 HAUS6 HIRA HIVEP1 HOOK3 HOXA3 HSPA4L HYCC1 ICA1 ICE1 IFNE IFT74 IL13RA1 IL33 INPP5F IPO7 IRF2BP1 ITPRID2 JHY JMJD1C KANSL2 KCNJ5 KCNK4 KCTD6 KDM5D KDM7A KIF13A KIF27 KIF2A KLF4 KLHDC9 KMT5B KNTC1 KRABD4 KRR1 KRT32 KRT7 KRT80 KRT85 LAMC3 LARP7 LCA5 LEPR LHX4 LINS1 LMBRD2 LOC389831 LPAR6 LRIG2 LRIG3 LRP11 LRRC58 LRRCC1 LRRFIP1 LUC7L3 LY75 LYPD1 LYRM7 LYSMD3 LYSMD4 MACF1 MACROD2 MANEA MAP4K5 MAP7D3 MAP9 MBIP MBNL1 MCTP2 MED13L MED26 MEGF9 MIA2 MIA3 MINPP1 MKLN1 MLF1 MLLT10 MOXD1 MPHOSPH8 MRPL50 MS4A6A MSL1 MST1 MTCL1 MTMR6 MX2 MYNN N4BP2L2 NAA16 NAMPT NBPF1 NCBP3 NCOA2 NCOA7 NEK1 NES NETO1 NEXN NF1 NHSL1 NIN NIPBL NLGN4Y NOL8 NR1D2 NSRP1 NT5DC2 NUCB2 NUCKS1 OAS1 OAS2 OCA2 ODR4 ORC4 OSBPL8 OSCAR OSGIN2 OSMR OSTM1 OTUD4 P4HA3 PABIR2 PAIP2B PARD6B PBX2 PCDH9 PCGF5 PCK1 PCMTD1 PDE4DIP PDLIM5 PDS5B PELI1 PEX1 PEX12 PGAP1 PGD PGGT1B PHC3 PHF20L1 PHF3 PHOX2B PHTF2 PIBF1 PIK3CA PIK3CD PITPNC1 PJVK PLA2G10 PLAGL2 PLCE1 PLD1 PLEKHA3 PLEKHG1 PLGLB2 PMS1 PMS2 POC5 POMT1 POT1 PPBP PPIL4 PPM1A PRAME PREX1 PRKDC PRNP PROCA1 PRPF38B PRPF39 PRRG4 PSD3 PTER PTGES3 PTGS2 PTPN11 PYM1 PYROXD1 RAB23 RAB33B RAB35 RAB5A RABGAP1L RAD50 RAD54B RAET1E RANBP9 RASSF8 RBBP6 RBBP8 RBL2 RBM4B RCOR3 RESF1 REV1 REV3L RFC1 RGPD5 RGS2 RIF1 RLIG1 RMDN2 RND3 RNF128 RNF13 RNF146 RNF19A RNF6 RNMT RPAP2 RPAP3 RPL27A RPS6KA3 RRP15 RSRP1 RUNX2 RWDD4 S100A5 SACS SAMD9 SARNP SASH1 SCARB2 SCN2B SCNN1B SCOC SDCBP SDCCAG8 SEC23IP SEC31A SEMA3D SENP6 SERPINB13 SERPINB3 SESN1 SFXN3 SIKE1 SIRT1 SKIC2 SKIC3 SKIL SLC16A6 SLC25A27 SLC25A36 SLC25A51 SLC2A13 SLC30A5 SLC35A3 SLC35F5 SLC38A2 SLC39A8 SLC43A2 SLC46A1 SLC6A15 SLC7A11 SLC9A9 SLCO2A1 SLCO3A1 SLF2 SLMAP SMC6 SNTA1 SNX13 SPATA18 SPESP1 SPICE1 SREK1IP1 SRFBP1 SRGAP2C SSBP2 SSPN ST3GAL5 STC1 STK3 STK38L STK4 STON2 STRADB TAF15 TAF1D TAF9B TAGLN3 TANK TARBP1 TARS3 TASOR2 TBC1D19 TBK1 TCAF2 TENT2 TFCP2 TGFB3 TGM2 THAP10 THBS4 THRAP3 TM2D2 TM2D3 TMC5 TMC6 TMEM106B TMEM116 TMEM81 TMEM92 TMF1 TMTC1 TMTC3 TNFRSF13C TPM1 TPR TRAM1L1 TRAPPC6B TRIM21 TRIM36 TRMT44 TRPS1 TTC13 TTC14 TTC3 TUBA1C TUBA3D TUBB4B TXNIP TYR U2SURP UBA7 UBE2E1 UBE2Q2 UBQLN1 UBR2 UBR3 UBTD2 UFL1 UGT1A6 ULK4 USP25 USP34 USP47 USP53 USP6 USP8 VEGFA VPS13A VPS13C VPS50 VTA1 VWA8 WDR19 WDR26 WDR89 XPOT XRRA1 YAP1 YTHDC1 ZBED5 ZBTB1 ZBTB2 ZBTB21 ZBTB25 ZBTB41 ZC3H11A ZC3H6 ZCCHC7 ZDHHC11 ZDHHC21 ZFP69B ZFP90 ZFY ZFYVE9 ZMYM2 ZMYM5 ZNF10 ZNF112 ZNF117 ZNF12 ZNF138 ZNF140 ZNF143 ZNF146 ZNF177 ZNF180 ZNF189 ZNF224 ZNF23 ZNF25 ZNF254 ZNF26 ZNF267 ZNF268 ZNF280C ZNF280D ZNF292 ZNF302 ZNF334 ZNF354B ZNF449 ZNF493 ZNF518A ZNF532 ZNF543 ZNF567 ZNF585B ZNF658 ZNF70 ZNF700 ZNF711 ZNF721 ZNF722 ZNF750 ZNF75A ZNF766 ZNF823 ZNF83 ZNF84 ZNF92 ZNF93 ZYG11A

Column: JMV-94-4565-s003.xls-E5_6b_Overlap-Primary_Sequence_Name
Caption: Supporting information  Click here for additional data file
Genes (32): B3GLCT BAX CD47 CEP120 CMTR1 DENND1B ERRFI1 FLNB GGT7 HSD17B2 IL32 IQSEC2 KIF20A MAL MED26 MLANA NMU PCCB RAB33A SIKE1 SLCO2A1 SNPH SOD2 TAF5L THEMIS2 TNFSF10 TOP2A TRERF1 TYRP1 UBFD1 UVSSA ZNF143

Column: JMV-94-4565-s003.xls-E5_16HA_Overlap-Primary_Sequence_Name
Caption: Supporting information  Click here for additional data file
Genes (29): ACTN4 ADH1A AMY1C CD2AP CD47 CDK17 CEP120 CTTNBP2NL CYB5R1 DENND1B DST ERRFI1 FBXL14 GGT7 GOLGA8A KCNJ5 MED26 NLGN4Y PITPNC1 PPBP SCN2B SIKE1 SLCO2A1 TXNIP U2SURP UBE2E1 ZDHHC11 ZNF143 ZNF750

Column: JMV-94-4565-s003.xls-16HA_6b_Overlap-Primary_Sequence_Name
Caption: Supporting information  Click here for additional data file
Genes (159): ABRAXAS2 ACER3 AHI1 ALG9 ANKRD18B ANKRD50 AP5M1 ARHGEF10 ASAP1 ATAD2 AVL9 BBS5 BLOC1S6 C3orf38 C5orf22 CASD1 CCDC88A CCT6B CD47 CDKN1C CDR2 CENPE CEP120 CERS3 CFAP70 CHURC1 CLMP CRCP CREBRF CRLF3 CRYZL1 CSF2 CSTF2T CUL3 DCN DDAH1 DDIT3 DENND1B DIAPH2 DNAAF4 DNAH14 DNAJC27 DUS4L DZIP3 E2F1 E2F5 ECM2 EFEMP1 EIF2A EIF2S1 ELF3 ELP3 ENAH EREG ERFE ERI2 ERLIN1 ERRFI1 FAM135A FN1 FYRD1 GABPB2 GGT7 H1-5 HAUS6 HIRA HOXA3 HSPA4L HYCC1 ICA1 IFT74 IL13RA1 IL33 KCTD6 KIF13A KLHDC9 KNTC1 KRABD4 KRR1 LINS1 LOC389831 LRIG3 LYRM7 MAP7D3 MED26 MEGF9 MST1 MTCL1 MTMR6 MYNN NCOA7 NHSL1 NUCKS1 OAS1 OAS2 OSTM1 OTUD4 PABIR2 PCCB PEX12 PMS2 POMT1 PRKDC PRNP PRRG4 PTER PTGES3 PTPN11 PYM1 RAB5A RABGAP1L RAD54B RANBP9 RBM4B RIF1 RMDN2 RPS6KA3 RRP15 RWDD4 SACS SCOC SIKE1 SLC30A5 SLC6A15 SLC7A11 SLCO2A1 SLF2 SPESP1 SRGAP2C STK3 STRADB TASOR2 TGM2 THAP10 TMTC3 TNFSF10 TRAM1L1 TRAPPC6B TTC13 UBQLN1 VWA8 WDR89 XPOT YAP1 ZBTB2 ZC3H11A ZFP69B ZFY ZNF138 ZNF140 ZNF143 ZNF180 ZNF189 ZNF23 ZNF26 ZNF280C ZNF532 ZNF543 ZNF658

Column: JMV-94-4565-s001.xls-LXSNvsE5-Primary_Sequence_Name
Caption: genes across all arrays conducted (>1.5 fold change in each array, p‐value < 0.01) (**Table**)  Supporting information  Click here for additional data file
Genes (82): ACTN4 ADAT3 ADH1A ALDH1A1 AMY1C ARHGEF11 B3GLCT BAX CATSPERB CCDC66 CD2AP CD47 CDK17 CEP120 CMTR1 COL11A1 CPA4 CRYBA2 CTTNBP2NL CXCL5 CYB5R1 CYP3A7 DENND1B DENND1C DNAH5 DST ERRFI1 FBXL14 FLNB GGT7 GOLGA8A GPRC5A H2BC21 IL32 IL34 IQSEC2 KCNJ5 KIF20A KIF21B KLF6 LRRC2 LRRC23 MAL MAPK8IP3 MED26 MLANA MOSPD2 MXRA5 MYBPC2 MYH3 NAA15 NMU PBLD PITPNC1 PPBP QPCT RAB27A RAB31 RAB33A RFLNA RSRP1 S100B SCN2B SIKE1 SLCO2A1 SMAD2 SNPH SOD2 TAF5L THEMIS2 TOP2A TRERF1 TXNIP TYRP1 U2SURP UBE2E1 UBFD1 UVSSA WNT10A ZDHHC11 ZNF143 ZNF750
